Paper: PMC1914353
Source: Rummagene, which extracts columns of genes from supplementary tables. Genes are given as human symbols even where the study used another organism, and not in the table's order.

Column: 1471-2199-8-54-S3.xls-Additional_file_3-Unnamed_2
Caption: in the ER, glycosylation, vesicule transport, and exocytosis, are detailed in the Additional file **3**  Additional file 3Glucose and cAMP regulated genes involved in secretion. Table presenting a list of glucose and cAMP regulated genes involved in secretion  Click here for file
Genes (69): AARS1, ALG12, ARF4, ARF6, ATE1, B3GALNT1, B3GALT2, B3GALT5, BET1L, BICD1, CARS1, CBX4, CHST8, CLTB, CPLX2, DAD1, DERL2, EIF1AY, EIF2S2, EIF4A2, EIF4B, EIF4E2, EIF4EBP1, EPRS1, ETF1, EXOC1, EXOC6, FUT1, FUT8, GCNT2, GMDS, GOSR1, IARS1, KDELR2, KDELR3, MAN1C1, MAN2A1, MGAT2, NGLY1, OGT, POP5, PSTK, QTRT1, RIMS2, RPL22, RPP40, RRBP1, SAR1A, SCRN1, SEC23A, SEC23B, SEC24A, SEC24D, SEC61A1, SEC63, SLC35A2, SLC35C1, SLC35D1, SNAPIN, ST6GAL1, ST6GALNAC5, ST8SIA5, STX1A, SYT4, SYT9, TARS1, UBE2J1, UGCG, XPOT

Column: 1471-2199-8-54-S1.xls-Additional_file_1-Unnamed_2
Caption: in beta cells, we stimulated Min6 insulin-secreting cells with a combination of elevated glucose (**1**)  Additional file 1Glucose and cAMP responsive IEGs and target genes. Table presenting the full list of glucose and cAMP responsive IEGs and target genes  Click here for file
Genes (1063): AAK1, AARS1, AASS, ABAT, ABCA1, ABCB8, ABCC9, ABTB3, ACAA2, ACOT2, ADAM9, ADCY7, ADD1, ADGRG1, ADH1A, ADM2, ADORA1, AFG1L, AGFG1, AGO2, AKAP1, AKAP13, AKAP9, AKT2, ALDH18A1, ALDH1A3, ALDH5A1, ALG12, ALG13, AMACR, AMD1, AMOTL2, AMPD2, ANAPC1, ANK2, ANKMY2, ANKRD10, ANKRD24, ANKRD27, ANXA5, APBB2, APEX1, AREG, ARF4, ARF6, ARFRP1, ARG2, ARHGAP12, ARHGEF16, ARHGEF18, ARHGEF2, ARID1A, ARL15, ARL4A, ARL5B, ARL6IP5, ARMC6, ARNT2, ARPC5L, ARRDC4, ARVCF, ASB3, ASCC1, ATE1, ATF7IP, ATG10, ATG4C, ATIC, ATL1, ATP10D, ATP1B1, ATP2B2, ATP5F1D, ATP7A, ATP8A1, ATR, AZIN1, B3GALNT1, B3GALT2, B3GALT5, B3GALT6, BACE1, BACE2, BAG2, BAG3, BAMBI, BANP, BBC3, BBS2, BBX, BCKDHA, BCKDK, BCL3, BCL6, BCL7A, BCL7B, BET1L, BHLHA15, BICD1, BID, BIVM, BLOC1S6, BPHL, BTBD2, BTBD3, BTBD6, BTBD9, BTG2, BTRC, BZW1, CABP1, CACNB2, CAD, CALU, CARS1, CARTPT, CBARP, CBLB, CBR3, CBS, CBX4, CBX6, CCNB2, CCND2, CCNL1, CCNT2, CD200, CD24, CD2BP2, CD47, CDC23, CDC42SE2, CDH4, CDK10, CDK4, CDKN1A, CDON, CDR2, CDS2, CDYL, CEACAM1, CEBPB, CEBPD, CEBPG, CELF1, CELF6, CEP97, CGN, CHCHD5, CHFR, CHKA, CHL1, CHRAC1, CHST8, CIAO1, CITED4, CIZ1, CLASP2, CLDN7, CLEC11A, CLN6, CLOCK, CLTB, CMAS, COBLL1, COL4A1, COX15, COX7A2L, COXFA4, CPEB3, CPEB4, CPLX2, CRADD, CRBN, CREB3L2, CREM, CRHR1, CRIP1, CRYBA2, CRYBB3, CRYZ, CSRNP1, CSRP2, CTCF, CTDSP1, CTDSP2, CTH, CTNS, CTTNBP2, CUTC, CWC27, CXXC4, CYCS, CYP51A1, CYTH1, DACH2, DACT1, DAD1, DAGLA, DAND5, DAPK1, DAPP1, DBI, DBP, DCAF4, DCAF5, DCAF8, DCLK1, DCLRE1A, DDB2, DDIT3, DDX39A, DDX3X, DEGS1, DENR, DEPTOR, DERL2, DEXI, DFFB, DGUOK, DHRS1, DIO2, DIRAS2, DMAC2L, DMRTA1, DNAJA1, DNAJA3, DNAJB1, DNAJB4, DNAJC12, DNAJC30, DNER, DNMT3A, DPP7, DSC2, DST, DSTN, DTX3L, DUSP1, DUSP10, DUSP14, DUSP4, DUSP6, DYNLL1, EAF1, EBAG9, EBP, EDARADD, EEFSEC, EGFR, EGR1, EHBP1, EHD1, EHD4, EIF1AY, EIF2S2, EIF4A2, EIF4B, EIF4E2, EIF4EBP1, ELAC1, ELAVL4, ELK3, ELL2, ELMO2, ELMOD2, ELMOD3, ELP4, ENAH, ENOX2, ENTPD7, EPC1, EPC2, EPRS1, EPS8, ERAL1, ESRRG, ESYT1, ETF1, ETV1, EXOC1, EXOC6, EYA1, EZR, FAHD1, FANCL, FBP2, FBXL16, FBXL2, FBXL20, FBXL4, FBXO31, FBXO32, FBXO33, FBXW4, FBXW5, FCHSD2, FECH, FFAR2, FGFR2, FIGNL1, FKBP5, FLNB, FLRT1, FLRT3, FOS, FOSB, FOSL2, FOXA1, FOXA2, FOXC1, FOXK1, FOXN3, FOXO3, FOXP1, FRMD4B, FTSJ1, FUNDC1, FUT1, FUT8, FZD3, FZD4, FZD6, FZD7, GABPA, GART, GCG, GCH1, GCNT2, GDE1, GEM, GEMIN6, GFM2, GIGYF2, GIMAP8, GIT1, GIT2, GJA9, GLA, GLCCI1, GLIS2, GLIS3, GLS2, GLUL, GMDS, GMPR, GNA12, GNAI3, GNAS, GNG2, GNG4, GNPDA1, GNPDA2, GOSR1, GPAM, GPC1, GPD1, GPD2, GPHN, GPR137B, GPR85, GPRC5A, GPT2, GRB14, GRTP1, GSK3B, GTF2B, GTF2F1, GTF2H4, GTF2I, GTF2IRD1, GTPBP2, GUCY2C, GYG1, H2AC25, H4C9, HBEGF, HBP1, HDAC11, HDHD2, HERC4, HERPUD1, HIBCH, HLCS, HMG20A, HMOX1, HNRNPH2, HOMER1, HOOK2, HPCAL1, HPS3, HS1BP3, HS6ST1, HSDL2, HSPA4, HSPB6, HSPH1, IARS1, IBTK, ICE2, ID4, IDH2, IDI1, IER2, IER3, IFT122, IFT27, IFT38, IFT57, IFT81, IKBKG, IL13RA1, IL1R1, IL6R, ILF3, ING4, INPP5B, INPP5E, INPP5F, INPPL1, INSIG2, INSM1, IRF6, IRS1, ISCA1, ITPK1, ITSN2, IVNS1ABP, JADE1, JADE2, JADE3, JPH3, JPT1, JUNB, KAT2A, KAT6B, KAT8, KCMF1, KCNH2, KCNIP1, KCNK1, KCNMB2, KCTD13, KCTD15, KCTD2, KCTD6, KDELR2, KDELR3, KDM1A, KDM4A, KDM4C, KDSR, KIF12, KIF3A, KIRREL3, KLF3, KLF4, KLHL2, KLHL22, KLHL27, KLHL8, KRAS, KYAT3, LCK, LCORL, LCT, LEPROTL1, LGALS8, LIMK2, LIMS1, LIN9, LINGO1, LMNA, LMO1, LMO4, LPGAT1, LPIN1, LPP, LRCH1, LRFN3, LRIG2, LRP12, LRRC1, LRRC20, LRRC8D, LRRK2, LRRN1, LSM10, LYPLAL1, LZTR1, LZTS2, MAFF, MAGEH1, MAN1C1, MAN2A1, MANBA, MANEA, MAP3K4, MAP4K3, MAPK12, MAPRE1, MAT2A, MATR3, MBOAT7, MBTPS1, MCF2L, MCL1, MDC1, MDH1, MDM4, MED23, MED27, MEF2A, METTL3, MFAP3L, MGAT2, MICU2, MIDN, MKNK1, MKNK2, MKRN1, MLH1, MLH3, MLLT10, MLXIPL, MLYCD, MMAA, MMD, MMD2, MMS19, MMUT, MPP7, MPV17, MRE11, MREG, MRPL1, MRPL10, MRPL57, MSH2, MSX1, MT3, MTA1, MTA3, MTBP, MTF1, MTG2, MTHFD2, MTHFS, MTIF2, MTRR, MTUS1, MUS81, MX1, MYC, MYO10, MYO18A, MYT1, NAGK, NAP1L2, NAP1L5, NCALD, NCOA1, NCOA4, NDRG1, NDRG4, NDUFC2, NECTIN2, NECTIN3, NEDD1, NEDD9, NEFL, NEK4, NEK7, NEO1, NFE2L1, NFIX, NFKB2, NFKBIZ, NFX1, NGLY1, NHLRC1, NICN1, NIN, NIPA1, NIT2, NKIRAS2, NMNAT3, NOCT, NOL7, NOLC1, NOS3, NOTCH1, NPRL3, NR1D2, NR4A1, NR4A2, NR4A3, NRIP3, NSD2, NSUN3, NT5C3A, NUDT13, NUDT7, NUDT9, NUP210, NUP37, NUP58, NUP93, NUPR1, NVL, ODC1, ODF2, OGA, OGT, OLFM1, OPA1, OPN3, OPRM1, ORC5, OSBPL1A, OSBPL2, OTUB2, P2RY1, PACSIN1, PAK1, PAPSS2, PARD3, PARP11, PARP2, PARP8, PAX6, PAXIP1, PBX1, PCBP4, PCGF1, PCK2, PCLO, PCM1, PDCD2, PDCD4, PDCL3, PDE10A, PDE1C, PDE4B, PDE6D, PDE8A, PDIK1L, PDK1, PDK3, PDX1, PER1, PEX12, PEX5, PEX7, PGGT1B, PGPEP1, PGRMC2, PHACTR1, PHF10, PHF14, PHF3, PHF7, PI4K2A, PIGA, PIGC, PIGH, PIGL, PIK3C2A, PIK3C3, PIK3R1, PIK3R3, PIM2, PIP5K1A, PIR, PITPNM2, PKIA, PLA2G2D, PLA2G6, PLAGL1, PLAT, PLCB4, PLEKHA2, PLIN2, PLK3, PLP1, PLP2, PLSCR4, PMP22, PMVK, PNP, PNPO, PNRC2, POLD1, POLR1D, POLR2L, POLR3C, POLR3E, POP5, POT1, PPARGC1A, PPAT, PPL, PPM1B, PPM1E, PPM1L, PPP1CC, PPP1R7, PPP2R1B, PPP2R2B, PPP3CA, PRCP, PRDX2, PREB, PRKAA1, PRKAB2, PRKACB, PRKAG2, PRKCI, PRLR, PRMT2, PRPSAP2, PSTK, PTGR2, PTGR3, PTP4A1, PTPRZ1, PTTG1, PXMP4, QRSL1, QTRT1, RAB11FIP2, RAB22A, RAB28, RAB36, RAB39B, RABEP1, RABEP2, RABGAP1, RABGAP1L, RAD50, RAD51D, RAMP3, RANBP2, RANBP6, RAP1B, RARS2, RASGRF1, RASSF3, RASSF6, RBL1, RBL2, RBM12, RBM14, RBM15, RBMS2, RCAN2, RCAN3, RCOR3, RDH14, REEP6, REM2, REV3L, RGL3, RGS11, RGS17, RGS19, RGS2, RGS3, RGS4, RIF1, RIMS2, RING1, RLIM, RNASE4, RNF141, RNF157, RNF38, ROR1, ROR2, RORA, RPIA, RPL22, RPL36, RPP40, RRAGD, RRAS2, RRBP1, RRM2B, RSBN1, RUFY1, S100A10, SAR1A, SAXO6, SBDS, SBF2, SBSN, SC5D, SCAF11, SCNM1, SCRN1, SCRN3, SDCCAG8, SDHAF3, SEC23A, SEC23B, SEC24A, SEC24D, SEC61A1, SEC63, SEH1L, SELENOK, SEMA4A, SEMA4F, SENP7, SENP8, SEPHS1, SERTAD1, SERTAD4, SESN1, SESN2, SESN3, SETMAR, SEZ6L, SFPQ, SFXN2, SGK1, SGO1, SGO2, SGPL1, SGTB, SHMT2, SHROOM3, SIAH1, SIPA1L2, SIRPA, SIRT5, SKIL, SLC10A3, SLC12A5, SLC12A6, SLC16A10, SLC16A3, SLC17A5, SLC19A1, SLC19A2, SLC1A4, SLC20A2, SLC23A2, SLC25A25, SLC25A29, SLC2A1, SLC2A5, SLC30A4, SLC30A7, SLC31A1, SLC35A1, SLC35A2, SLC35A5, SLC35C1, SLC35D1, SLC35D3, SLC35G1, SLC38A4, SLC39A10, SLC3A2, SLC40A1, SLC43A2, SLC4A7, SLC66A2, SLC6A19, SLC7A1, SLC7A2, SLC7A5, SLITRK6, SMAD5, SMARCA2, SMARCA5, SMARCB1, SMARCD2, SMC6, SMOC1, SMPD2, SMPDL3A, SNAPIN, SNCA, SNN, SNX13, SNX6, SOD3, SORL1, SOX4, SP8, SPART, SPATA13, SPATA6, SPRY4, SQLE, SRL, SRSF2, SRSF3, SRSF5, SRSF7, SSPN, ST18, ST6GAL1, ST6GALNAC5, ST8SIA5, STAM, STARD5, STARD8, STAT3, STAT5A, STAT5B, STEAP1, STEAP2, STK11IP, STK35, STOM, STRADB, STX1A, SUGCT, SULT4A1, SV2B, SVIL, SYNGR3, SYNPO, SYP, SYT4, SYT9, SYVN1, TAB1, TAF13, TAF15, TAF1B, TAGLN2, TAMALIN, TARS1, TBC1D5, TBC1D8, TC2N, TCEA1, TCEAL8, TCF4, TCTA, TES, TFB1M, TGFB3, THNSL1, THRSP, TIA1, TIGD2, TIMELESS, TIPARP, TJP2, TLE1, TLE3, TM7SF3, TMC7, TMED5, TMEM165, TMPO, TNFAIP8, TNFRSF12A, TOB1, TOB2, TOM1, TOM1L1, TOMM70, TOP1, TOR1AIP2, TP53, TPM1, TPM4, TPP2, TRAK2, TRAPPC12, TRIB1, TRIB3, TRIM2, TRIM23, TRIM24, TRIM25, TRIM3, TRIM35, TRIP4, TRMT10B, TRPV2, TRUB2, TSPAN13, TSPAN15, TSPAN5, TTC14, TTC19, TTC9, TTF2, TTR, TTYH1, TUBA1C, TUBA4B, TUBB3, TUSC1, TWSG1, TXN2, UBAP2L, UBE2A, UBE2E2, UBE2J1, UGCG, UGDH, ULK2, UNC5B, UPB1, UPF3A, UPP1, USF2, USP10, USP11, USP22, USP25, USP3, USP38, VAT1, VCL, VEGFA, VIPR2, VLDLR, VPS11, VPS33A, VPS39, VSNL1, WDR11, WDR19, WDR35, WDR37, WDR45, WNT5A, WSB1, XPA, XPOT, YARS1, YEATS4, YPEL3, YPEL5, YWHAG, ZBTB10, ZBTB12, ZBTB14, ZBTB20, ZC3H6, ZCCHC7, ZDHHC17, ZDHHC7, ZFAND4, ZFP2, ZFP36, ZFP62, ZFP90, ZFYVE1, ZFYVE26, ZMYND8, ZNF250, ZNF318, ZWINT
